Paper: PMC10664023
Gene lists read by software from the paper's tables and supplementary files (Rummagene). Names were converted to human gene symbols, whatever the organism studied; row order is not kept.

Column: NIHMS1936023-supplement-MMC1.xlsx-Table_5_CROP-seq_library-Target
Caption: incubated at 90° C for 5 min, and then slow cooled to room temperature (**Tables S1**)
Genes (89): TNFRSF1A, BRCA2, HEXA, DCLRE1C, ADA, LAG3, FAS, MVD, USP22, FOXO1, ABL1, STAT3, JAG1, RHOH, IL17RA, SERPINA1, GZMB, IL11RA, PRF1, PAH, HBA1, GALC, NPC1, SOD1, DNMT3B, PIK3CD, CD70, CFTR, ITGB2, EZH2, TGFB1, IL2RB, FAH, ERCC8, PTCH1, FOXP1, PCNT, ADA2, BCL10, DGCR6, FGFR1, CD3E, ATP7B, IKBKB, IL2RA, IFNGR1, HBB, TIGIT, TGFBR1, CD40, BCL11A, CD164, SMN1, VEGFA, PCSK9, IL7R, EXTL3, MALT1, CCR7, LRBA, CARD11, RAG2, BRCA1, AIRE, TUBB, RAB11A, TNFRSF11A, CD5, WFS1, B2M, CXCR4, CTLA4, TTR, HTT, HAVCR2, PTPRC, DHODH, PDCD1, OSTM1, CLN3, VPS13B, CD4, PKD1, CLRN1, EGR3, CCR5, CIITA, NCOR2, JUNB

Column: NIHMS1936023-supplement-MMC1.xlsx-Table_7_Extended_ddPCR-Target
Caption: incubated at 90° C for 5 min, and then slow cooled to room temperature (**Tables S1**)
Genes (15): PDCD1, PCNT, HBB, CXCR4, CD70, USP22, SERPINA1, DNMT3B, B2M, ADA2, IL2RG, TIGIT, TGFBR1, FOXO1, ERCC8
